Source: Rummagene, which extracts columns of genes from supplementary tables. Genes are given as human symbols even where the study used another organism, and not in the table's order.

Genes (1817): ZNF565 PRPF38B TM4SF18 RXRB MTCP1 PPP1R3F BMPR2 TRAPPC9 PPOX MAPRE3 BPHL NCKAP5L AKT1 SHC1 CAV1 TARS1 ZNHIT6 FRMD3 CRLF3 NDRG3 FSAF1 CTNNB1 ACD SLC52A2 ERGIC2 WDR1 TGM2 KXD1 MMADHC SLA RAB43 METRNL UTP14A CD68 STX11 DAB2 EOMES PDPR BAZ1A POMZP3 GTF3A NFE2L2 TRAF6 POR GET1 TNS2 FGR EI24 CMTM6 NPC1 HBEGF FMO4 ARPC3 PELP1 RPL4 ZYX WDR74 SERINC1 PDE3B KAT6A PON3 SYBU SLC25A37 ITPRIP MYL9 FASTK CORO6 CNTNAP2 EIF2AK4 DGKQ FCGR3B HMGB2 YWHAB CAMK1D PNPLA6 TCF12 HSCB NIT2 BANF1 COL6A2 CTSZ GREM1 OMA1 GNA13 MFAP3 APP TSC22D1 CALM1 MCUR1 ERICH1 ETS2 LENG8 CDKN1A NFAT5 PSMD12 MPHOSPH10 NBEAL2 PFN1 ITGB4 FANCG PSAT1 ELMO2 PADI4 SIAH1 SPATA7 WDR12 IGFBP5 MNT POMT1 VMA12 DEGS1 SPCS3 SPAG9 CLEC1A HSPA1A MYLK RPS4X B4GALT5 KLF2 SHISA3 PUM3 PDK4 NR4A2 STRN4 H1-0 ARHGDIA CHST7 OSBPL7 CNBP CSF1 VOPP1 FCGR2B SEMA6C PHLDA1 RGS17 SLC35F2 EIF4ENIF1 BIRC6 NT5C3A CYP4B1 PLPPR2 SLC71A2 MYOM1 RPL35A TERF1 CMIP MRPL43 SPARCL1 LARP7 GSTM5 RERG CALML4 CXCR4 ARHGAP23 SMARCC2 BCL2L1 LRRC8A RNF214 LILRB1 TAMALIN RAB6A PIGF AXIN1 PTPN23 PABPC1 LRCH3 PAMR1 HSPA8 ZBED5 DNAJC14 GPBAR1 CDS2 TADA1 STAU1 BIVM COL8A2 CNOT12 NDRG2 MSC APOLD1 MAPK11 THRSP SRSF7 DDX19B ASCC3 RESF1 EPB42 VDAC1 RHOA UBE2D4 SCOC PIP4K2A ZNF124 DACT1 GSTT2 SP100 PGGHG NR2F2 GSTM2 NRROS ASCC2 SYVN1 TCF3 AGPS SP2 MN1 PILRB GADD45A PRMT2 EIF2S3 C1QTNF1 SUSD1 TAPBP AKAP17A ZNF609 SWAP70 F3 SSBP4 CYSLTR1 SUOX PTTG1 CD74 SPPL2A AVEN NTRK2 C3orf38 SHANK3 AIRE TAF15 ADIRF BICRA ATP2C1 CD58 PAICS SLC4A1AP ENTPD3 ZNF121 CLOCK SPI1 BEX4 NPR3 NAALADL1 TANC1 IGF2 JUN ADISSP PTBP3 MIDN NUAK2 PTGES3 TOMM40L CNGA1 LYZ ZNF502 LILRB3 MYL5 CCZ1B C5AR1 NUDT9 C1S ATL2 RAB29 ITFG2 H2AC6 PPP1R15A DDX21 APOD SUSD6 MARCKSL1 THAP11 TSEN34 PDCD7 ATP6V0C SYPL1 CYB5R2 EIF5A2 DDX17 FBXO11 OAT SLC44A1 HSPB6 SHISA5 ISOC2 NVL PDE2A DHRS12 BBX TUG1 PACS1 C1QBP RUNDC1 ABHD5 AP1S1 DCAF7 TIPE1 PTMS TAGLN GORASP1 SLC25A24 DPH2 FPR1 GNA12 UBQLN1 TNFSF12 MTFMT GLB1 PTMA CBX4 RAC2 UBE2J1 SLC35A4 UBR7 SLC30A7 UCP2 ERRFI1 PCDH18 CCL15 GALNT1 TDRD10 RPL12 CEL TNNC2 CCN1 TRIM47 CSNK1D DIP2A DUSP5 ATP5MC3 JUND SAMM50 CXCL8 SOX17 ALPP EGLN1 HDC SURF6 CTTN RB1 RAB27A LITAF TSKU GOLGA3 AKNA LRP5 NDUFS7 CHRDL1 TMEM140 GATAD2B ATPAF1 MED27 FAIM FAM241A RANBP3 INPP5A RAVER1 ZCCHC9 TM2D3 EPOR SAFB FKBP14 DUSP6 PCBP3 BRMS1L CYTH1 RASGRP2 CDK5RAP2 MTUS1 SLC26A11 TRADD PPP2R3C PAPPA LMO3 FAM199X TRIOBP SNF8 GTF2E1 HPS5 SLC29A1 PDLIM1 KLHL29 FAM13C R3HCC1 TTC28 ZFP36 NSMF C1orf54 TRAPPC14 ELN KPNA3 CAVIN2 ZDHHC18 CERT1 TMEM259 TINAGL1 RPGR WRNIP1 MTMR3 BCORL1 TMEM37 DUSP10 KIDINS220 SPG21 STEAP4 COMMD10 LTBP3 SH2D3C CXXC5 ZNF696 TCTN3 TNFRSF10A CD55 GTPBP8 WTIP PEX14 APEX2 ALG8 SRGN CABIN1 ITGAX CNPY3 PTOV1 LRP10 EXOC4 GIPC1 USP48 SAP18 ALDH6A1 CSK FOXH1 SOD3 RNF187 STX5 GEM SDF4 STIM1 TMEM156 ITGAM ZNF579 KLF10 ABTB1 COL5A3 NCOA6 ATP13A2 TLE2 IMPDH1 P3H4 RPS6KA4 UBE2H CFH CEPT1 RAP1GAP2 FXYD5 DGKG RRS1 FAR2 BACE2 MAPK8IP3 NSMCE2 IFITM3 NUP62 SDAD1 ARHGAP30 GOLIM4 LMF2 YEATS4 STK36 EFEMP1 PLPP1 TMEM256 OGFOD1 MYADM CD37 LHFPL6 GRINA TCF21 GAR1 MBD6 RTL8C CRISPLD2 SF3A1 BRI3 GNLY TGFBI OSCP1 GOLGA6B BRSK1 ELF4 SAMD3 CDKN2C GARRE1 HACD1 PPP1R35 UBA3 CYP2U1 FAM234A CCL21 KIAA0319L CTC1 CD302 OSBPL5 CX3CR1 NFIX CCDC69 ANXA1 MAFF KANSL1 TPM3 CCNDBP1 TMEM39B RPS15A SCN4A BORCS7 UROS CRACR2B ANAPC16 CHODL PHACTR3 UGT2B7 RBM26 PPIL3 FYN USP10 AP2A1 ALDH1B1 RUFY3 ZFHX2 NIBAN2 RAMP2 SLC35E3 STING1 WDR91 SLC16A3 TAMM41 SUN2 MGAT1 ABI3BP FKBP1A MYD88 UBE2C QTMAN ECE1 TEKT3 ACTN4 DNM1 SPSB3 MCTP1 ASL UBE2K MIGA1 GYS1 RPS3 ODF2 PNKD PPFIA1 DCAF4 EPB41L3 CTSD HEATR1 SMAP2 CLDND2 TRAPPC2L DYNLL1 NOL3 RGS16 SAA1 ACVRL1 ID2 F2R RPS27 RAF1 MRPS18A C6 CD34 CDC42 RHBDF2 EGR1 ETFB DYNLT3 SF3A2 CCDC80 LUM IL7R TMEM63A ART4 CATSPER2 NOTCH4 EIF3A UGT2B17 MRPL30 GTF2I TVP23B PCGF2 VAMP1 ADGRG1 LARP1 FZD5 LRATD2 SLC2A3 ZNF23 NLRP12 C1RL ZHX2 HEATR3 ARL2 SNUPN PLAC8 MXRA8 LZTR1 DPYD RSPH3 FAM110A OGT CHCHD10 CREBBP HAT1 CBLL1 PC NXPE3 XAB2 PTPRA HNRNPUL1 KDM3B CD86 UBA52 A4GALT RBM25 KMT5A SSBP1 GZMA NHERF2 PDE4B FCN3 TSPO NPEPPS TMEM45A SERINC3 ADSS2 DLG4 ABHD17B ELMO1 PEX16 SUCLG2 TWIST1 NCF1 SYN2 FKBP4 NEDD4 MUL1 EFNB1 TMEM74B SH3BP1 SH3BGRL3 BRWD1 EGFL7 RRP15 ADAMTS2 HOXA4 CAMK2N1 TENT5B PSMD1 TLNRD1 MVB12B MIDEAS CLC ALOX5AP CYP20A1 PDIA6 ZFAND5 TESK1 IREB2 GDI1 TPST2 C19orf25 JOSD2 NENF CCDC25 CCDC74A PLPP3 BIRC2 AKT2 TNC BRIX1 PA2G4 ZBTB46 TRIM2 NMNAT3 ST6GAL1 SNRNP70 PRG2 AKIRIN2 OSTM1 MIER2 DNAJC24 PPP3R1 HIRIP3 C17orf58 TOX2 CRTAP DFFB ARHGAP1 XPC PIP4P2 RBCK1 NDUFB5 ACTR3 PIP4K2B NHERF1 POLR2I ARSA DNAJA1 SCP2 GPR183 KIFBP LFNG PRKCD SLC39A11 FBXO30 HEATR5B LAMA5 TAPBPL UBE2E3 OGA C19orf44 PPP2R5A PSME4 TIMP2 PYGO2 RPS25 TRAPPC5 FOXO3 PTPN1 LAT2 PKD2 GSN ZNF444 IFNAR2 CPT1A TNRC6A LEPR ITM2B ANKRD37 NAB2 TFG MAP3K20 VGLL3 FAM3A MLKL GAS6 G3BP1 BHLHE22 KLHL20 AP2M1 TM9SF4 MRPL35 UQCC1 PKD1L2 MPDU1 PAX8 MTA1 ITGA1 FFAR2 SETD9 EVA1C NIP7 TNFAIP8 WIPF1 ATM GZMH MYO1C MSMO1 SHCBP1 MCOLN3 IRAK1 AGPAT1 F13A1 SCAF11 DCANP1 TTYH3 MTPN ZMIZ1 SAV1 TLE4 ZFAND6 ARAF NUSAP1 ACOT9 DRAP1 EYA2 CCDC97 LILRB5 TLE5 RPRM NT5C LDHA MYC EVI5 SAMD1 BAG5 SPTLC2 SMYD3 CTSB DUSP18 LIMS2 H4C3 OLFM1 ZNF385A MYL6B POLDIP3 CD247 IL6 FHL2 RBBP7 XBP1 RASA4 NMI HADHA FAM110D CTDNEP1 CNOT9 AGTR1 ZPR1 WTAP CNTFR RAPGEF1 VPS41 LDOC1 CMTM8 ZNF791 RALB JUP SYDE1 PNMA2 TRIP10 GOLPH3 PTPRE ZSCAN18 RCE1 KLF4 RECQL DDR2 PKN1 RNF24 HSPG2 MRPS30 ZNF143 PFAS ARMCX3 POFUT2 SGSM1 CRELD2 EFHD1 DLC1 CAP1 JAK2 TSNAX TAGLN2 ZNF223 RARA LTBR H2BC21 SRM MNDA ACTB YPEL1 HLA-A PLAUR CCR2 FZD8 MIB2 SIPA1 DNAAF5 FST EPS8 PPP2R5D CRTC1 RABL3 KCNIP2 NNAT AMD1 CHMP1B GPIHBP1 SLC2A12 TPM4 PDPK1 RCVRN DCUN1D5 KIF25 HPRT1 PLCB2 C1R ISLR RFX1 BSG INO80E PCSK5 CD151 TRIM21 IRAG2 ZNF22 GJD3 SCN1B NELFB MGRN1 HNRNPH1 LSG1 APLP2 RXRA ATXN2L DLL1 CRTAC1 IL27RA ANKDD1A RPL10A HSPD1 SEH1L MAP4 CEBPD E2F3 CBX6 SCN4B GSTM1 MATR3 ALDH4A1 CAPZB CYGB GASK1B GNA15 GGH ANKS1A ARRDC4 ORAI1 SMN1 PHF12 DNAH1 HSPA1L ID1 DYRK4 CHST3 PLAGL2 SERTAD3 RSPO3 MRPL37 DLST UBE2G1 FBXO46 RAP1GDS1 MMP9 ZFPM1 BEST1 ST3GAL6 MOAP1 MGAT2 MAPK14 NMT1 HS3ST1 TRIB1 PREB CTBP1 RSRC1 TMEM176A ARL1 CXCL12 HCFC1R1 MED12 PKM SHE RBIS ZC3H14 ZNF540 EIF1AX ARID5B RGS2 SF3A3 DET1 TMOD1 GSTZ1 RPL18A AHDC1 NDUFA8 HSP90AA1 FIRRM FECH FOXRED2 PPP1R18 TMUB1 ZNF213 LILRA3 NLGN2 PIM3 CD44 VBP1 SLC35G2 ABCD1 TCEAL1 ABCC1 CIRBP SLC3A2 CEP20 UBAP1 RAB3IL1 WBP11 VCAM1 NIBAN1 RBPMS CNOT3 RBPJ PLOD3 RNF19B LYVE1 HROB BCL9L TIAL1 RASL11B STAT3 LAMP2 SGK1 BHLHE40 ZFHX3 TOGARAM1 AGRN TP53INP1 ARMCX2 BCAR1 CEACAM1 TGFBR2 PARP4 MYH9 ATP2A2 IL1RN TSC22D3 TBC1D13 PPP6R3 GGCX KCND2 DCTN1 GSDMB SETD1A NMNAT2 PRODH CIDEB TAOK2 NFX1 PLCXD3 PSMD8 JARID2 TP53 DPAGT1 TXNDC5 ABCB6 PAK2 GNAI2 MID1IP1 DOK2 LHCGR CD36 SRP9 ERAL1 IL18R1 RCAN1 HAPLN3 MED25 EPHX1 CLIC4 ZNF266 PNN NAP1L5 BCKDHA ACADVL S100A13 PITPNM1 ADGRA3 DNAJC15 SPACA9 PAXBP1 G0S2 RAPGEF3 PPP2R5B DUSP1 ANO8 PSMD14 PANK2 JUNB SYT17 FOS FURIN UBP1 FBLN2 FEZ1 DYRK1A SLC25A20 IL17D SLC25A43 STOM ZNF577 GNE RTL6 PRKAG2 F10 NCALD RNASE2 SCARA3 CMTM7 SLCO4A1 TBPL1 RAVER2 ZDHHC6 CSAD MTFR1 NUCLEOLIN CCL5 PPP2R1A ABHD12 BCL3 CD1D LCN2 TUBA1C MAPK3 HCCS SORBS3 SH2B3 EZR C9orf40 TFE3 RAB5C SGCA NKD2 RAB4A ARCN1 UCKL1 USP11 FILIP1L KHDRBS3 FCGR1A PAFAH1B3 GOT1 EBAG9 FCER1G LYSMD2 EXOSC6 TM2D2 USP5 RND3 NDST2 GGA2 CUX1 MCMDC2 PEPD ATG2A R3HDM4 DGCR6 TCF7L2 PRDM8 CD3D MIMS2 GPSM3 CRK CCDC191 KIF3B COPB1 SLC45A3 CANT1 ST3GAL1 CAMK2B GRPEL1 PIGY PTPA THRA CD320 CTBS DMWD SLC22A17 BZW1 CYB5R3 ZNF423 ANGPTL4 CD82 SBNO2 RSRP1 RAB1B CCDC106 M6PR KDELR2 SLC38A11 RTCA STRAP NKG7 RASD2 ST6GALNAC3 SEMA5A CSN1S1 HMGA1 IER5 ZNF341 NUP188 CALR CITED4 ZNF580 DYRK1B CLIP2 TOP3B PRRC2A DEFB1 ZNF763 RPL31 TCP1 DNLZ PARVB MAST3 FHL5 NPDC1 INSIG2 WBP2 SNAP23 ADGRG2 RUSC1 IPO7 RPL26 CS TRIM23 CENPT TAF6 RBM42 CIC MEF2C TBC1D23 SFXN1 ATP5F1D DSTN STXBP3 YME1L1 ZNF274 UBQLNL MTERF3 TNFRSF1A ARL6IP1 EXOC3L4 CAPN11 YTHDF2 DNASE1L1 TSPAN7 NOS3 USF2 CXCL14 LPCAT3 SELENOM TBC1D24 YTHDC1 CD248 PGS1 FASTKD2 DNAL4 SDE2 ERF CYP2E1 ATF6 ELOVL6 PER3 CCR1 PRPF4 PDLIM7 HIGD2A HNRNPH3 PROSER1 AHCY ATOH8 CRIP2 AAMP PDGFB HCLS1 AFG2B HNRNPL SCNN1B GFPT1 CEP112 DPP7 ADD3 KCTD6 WDR43 ANKRD36B USP53 IMMT CZIB CCN2 LSP1 EFHB NIPSNAP1 HNRNPA2B1 WASHC1 SAR1B OSM NFE2L1 DGCR8 B2M ZC3HAV1 MAP2K1 RRM2B RP2 ABTB3 CCT7 PIGK TSPAN14 HP1BP3 PON2 BRPF3 LYN KCTD9 LGALS9 SLC35E1 UBALD1 SLTM ECI1 CNKSR3 NDUFC1 CCT8 SPRYD3 ATP5ME ARHGAP9 OSBPL8 SAFB2 VIP COL6A1 L2HGDH HEMK2 ICA1 MESP1 SLC35C1 HSP90AB1 POLR2C NSD1 UBAC2 LEP SPRY1 IVNS1ABP ATP1B2 TUBA3D NFIL3 HM13 LILRA5 REXO1 PIGN CHMP5 CTDSP1 SLC22A3 HNRNPAB RPL21 PPFIBP2 PRORP CA3 ZNF319 TMED7 PPP2CA SNAI2 RDH13 RBBP5 KLF6 C2CD2 DTNBP1 SUCNR1 CDC42EP5 ADAMTS1 PPIL1 RBMS1 SIRT5 KPNA1 DAAM1 YRDC IRX3 LIPA G6PC3 NUCB2 SLU7 NR1D2 RGS22 NOL10 CDC42BPA DLGAP4 PTGR3 AMFR MAZ GOLPH3L AGAP1 LEO1 PPIG POLR2A SMARCB1 STC1 ATXN7L3 ZMAT3 TYW2 TFIP11 UNC93B1 DDB1 SRSF4 AGAP3 OAF ARAP2 ZCWPW1 QKI UGP2 TLK1 GGCT DUSP8 SLC49A3 MTMR14 TMEM54 LARP6 PRAM1 DNAJB14 LAPTM4B TUBB1 SIGMAR1 SELL ID3 RAI1 ARPC4 ROBO3 NRGN IER2 ZBTB21 BAG3 APOL6 FAM13A RNF213 RRBP1 STK40 TGFA RRP12 ERGIC1 DYRK2 L3HYPDH DENND1B FAM43A ANAPC4 TOR1AIP1 CASP8 CIDEA FPR3 SELENON MAP2K4 RPS6KA3 PHLDA3 RPL14 CHRNB1 CBLN4 SLC38A10 MTF1 CNEP1R1 HSPH1 FAM222B PID1 NRAS CXorf38 NAAA IDUA NCKAP1 NFKBIZ ROCK1 TMEM126A LMCD1 WSB1 ABCA2 ASAP1 CSF2RA ZNF821 PIM1 CES2 MAP1LC3A PTPN12 CBFB PKHD1 RAC1 ZC3H4 KCTD13 DVL1 SSBP3 NID1 FSCN1 PALLD CDC42BPB TRIM26 INTS15 P4HTM CLPTM1 SEMA4D MED24 ING2 IL33 POMC CPLX1 TFDP1 GNG5 NBPF14 NUAK1 SPG7 FAM3C RNF150 RASIP1 DPM1 MSX1 RNF13 NCF4 SOX18 NPTX2 OSMR CCDC86 VAMP2 PLPBP COMMD8 C19orf12 TP53I11 MCL1 FGL2 BYSL KMT2C CPT2 GZMB CNNM3 CCNK PIR PPP2CB TM7SF2 SHKBP1 SCARB1 TRPC1 CTSG DIXDC1 LAMB1 CREB5 PLEKHO2 CLEC2D RAB11B BMAL1 AHNAK2 HNRNPH2 PLEC TUBA3E IL10RB SMTN FAM171A1 SASH1 UBAP2L SUGT1 ALG6 NAMPT IER5L MSR1 EBF2 RHOB ADAMTS5 WAS CHURC1 LOX TUBB2A NOP56 KRCC1 PPDPF CKB H1-10 RBM18 TMEM126B PSME3 HIF1A LYAR KIF1B SNCA RPS14 PFN2 APBB1IP TTC13 LBR VHL SGCE SMG7 AURKAIP1 ARMH3 PAIP2 ADCK2 DPY19L2 SNRPD2 IL1B MGAT3 TSPAN13 C1orf21 MRPL3 ADARB1 TPGS2 SNX21 VASN RASSF5 PRKAR2A SDCBP C1GALT1C1 NEXN EDNRB ATG14 MAPK7 TNK2 DEPTOR PWWP2B ATP1B3 RNPC3 F8 FEZ2 RPS29 TOP2A SCUBE2 FOXK1 ETNK1 TPM1 STX2 GRB2 WRAP73 UGGT1 GPR4 ATOSB STARD3NL RPS6KB2 SHB COL16A1 PNPLA2 SLFN11 SAP30 MLF2 ZNF397 TMEM184B EPM2AIP1 CPZ EFHD2 BFAR CBX5 TUBGCP4 P2RY12 CSRNP1 TNS1 PRKDC NDUFAF7 HSF1 SRC HIPK2 PHACTR4 LTV1 LRFN3 CHST15 ACTR2 ARRDC2 CCDC91 EXD2 ZNF503 PPA1 AMPH KPNA6 NCOA7 FSTL3 RIDA STK17B MFAP5 C2CD4B EXOSC10 TNFRSF25 U2AF2 MRPL2 SHLD2 GRWD1 HNRNPR HTRA1 ZFAND2A EPN1 PKN3 PLVAP RORB FOXO4 HPGD CDC42SE1 TXNDC15 CTSO EEF1AKMT3 YWHAE HINT2 EGFLAM VPS16 GYG1 KANK3 SYNPO2 TM9SF1 BOLA3 TNFAIP6 CISD1 TAB1 PRMT2IP GSDMA WARS2 TSPAN4 CMBL NOTCH3 DPT COG2 SF3B4 CPSF1 PRKCQ GLYR1 FTO TSHZ1 RTTN ANKRD10 AEBP1 PLS3 GCA ADRM1 MRGPRF BTAF1 RRP1B IGFBP4 FAM50B MLLT11 TCIRG1 NTN4 EXTL2 TRIM41 RGMA ZP3 POLN HP MAP3K11 TMEM185B SLC19A1 PLEKHA4 DMTN RNF144A ATF3 QPCT TMEM204 SNCG ATN1 MRPL18 SAC3D1 BCL10 TPSAB1 NUCB1 TRAM2 RASSF2 CALD1 LCMT2 RAB21 ING4 RFX5 ARID4B MANEA RUSC2 PTPRF CDC20 RHOJ C2CD5 SLC7A8 MKX HSPA1B EPHA2 ST3GAL4 BTG2 SMYD4 TAF7 ANKRA2 MTCL2 PIP5K1C CEMIP FGFR1 KMT2E SERPINB2 SRPX FBXO10 SIGLEC1 STAB1 STOML1 LAMTOR3 ADGRE2 POGLUT3 METTL9 SEC14L1 KLHL28 C21orf58 CD69 MAP1S ADCY1 CADM1 METRN DDX47 RHOG NAALAD2 TUBG1 USP42 LCOR TM6SF1 ACTR10 TRNT1 LSM3 STXBP2 RGS19 WDR4 CCT6A ZNF329 CEP41 TUBA1A ZFP36L1 ACTL6A EP300 TMUB2 EAF1 ZBTB16 WBP4 UPK1A TSC22D4 NECTIN2 MARK2 NCOR2 RTN2 IFT38 IER3 TMEM123
Column: pone.0053522.s004.xls-Female_VA_adjusted-SYMBOL

Genes (1746): MGAT2 PRPF38B PLOD3 ADRM1 ING2 REXO1 TRAF6 CD86 CYP2U1 SRP9 ARHGAP9 LTV1 TRIM41 ANKRD10 CNBP ZNF579 IL7R CCT6A MPDU1 STAU1 TCF12 COL5A3 SLC25A37 NRGN HNRNPH2 YRDC MPHOSPH10 SLC26A11 RBM18 ZYX GNAI2 SPPL2A SERTAD3 IL18R1 UCKL1 WRNIP1 NCF4 GATAD2B DNAJC15 PSMD8 RAB3IL1 HMGB2 MRPL43 MANEA EFEMP1 DNM1 S100A13 ATP6V0C ACD BYSL FKBP14 GDI1 TGFBR2 PDCD7 VPS16 ATL2 DYNLT3 TLE4 WBP11 CXCL12 HIRIP3 KPNA6 APOLD1 MAPK8IP3 COL16A1 TSPAN14 NEDD4 SMTN MRPL18 AIRE RBBP5 TNFRSF1A PIM3 TERF1 RND3 STEAP4 SEH1L WSB1 BCORL1 GOT1 PTOV1 TXNDC15 PALLD CDK5RAP2 KLF2 SELENOM GTPBP8 EAF1 UBQLN1 CCN1 RCAN1 MSR1 PEX16 GOLIM4 SPATA7 NDRG2 HSF1 ZNF397 HP ID3 IL1B SAMD3 FGR TUG1 AMD1 RPS6KA3 SUSD6 NPEPPS LILRA3 UBE2C SAP18 SPSB3 ABCD1 TMED7 SYN2 KLF10 PGS1 TM7SF2 WDR4 GGH ADCY1 TSKU SPG7 FCER1G YEATS4 RAB29 FXYD5 POR BANF1 HPGD FAM234A RPS29 RRP12 HAT1 DLST SHCBP1 ADAMTS2 TIPE1 AGRN RASL11B RGS22 MESP1 TSC22D3 ANKRD37 CRISPLD2 TYW2 KIDINS220 WDR43 TVP23B CD55 IER2 TBC1D13 AURKAIP1 NUCB1 CAMK2N1 DNASE1L1 NVL GOLGA6B TOGARAM1 CTBP1 ABTB3 ERGIC2 ACADVL MAP3K20 ATP2A2 RPL12 DNAH1 PLEKHA4 ZNF577 CRACR2B IL10RB ARMCX2 CNTNAP2 CMTM7 RGS17 ATOSB GGCX LYAR PDIA6 STC1 PNPLA6 TUBA3D CNEP1R1 UBE2E3 KCNIP2 PPP2R5D SIPA1 TAF15 SRM HNRNPAB DUSP1 HACD1 ATN1 FOXRED2 TTC28 ELMO2 IGF2 KLHL20 COG2 MTFR1 CAPZB EIF5A2 EIF1AX PUM3 TCF7L2 CCT8 ZNF580 HPRT1 PPOX RASIP1 HM13 C2CD5 RHOG CD36 RPL35A ARPC4 TLE2 CBLN4 TM9SF1 MEF2C CBFB HLA-A CHRNB1 NIPSNAP1 SLC25A43 E2F3 EOMES ZFP36L1 ZNF444 ZNF763 CIDEA PLPBP KCTD6 EFNB1 HSPH1 NFIX FOS OSBPL7 ASCC3 IL33 ACTN4 FAM13C PTPN12 RAC2 TAGLN PTPRE NMT1 SPRY1 BIVM POLDIP3 JAK2 CD247 NMNAT2 TAMALIN TCF3 BTAF1 ACTR2 SNRPD2 PRPF4 BEX4 FPR1 TRIM26 DCAF7 NRAS JUND UGT2B7 ADAMTS5 TSNAX GJD3 C6 DGKQ RPS27 RTCA STX11 INSIG2 IER3 VPS41 FKBP1A GTF2I CD58 QPCT GSTM1 SLC7A8 FRMD3 ETS2 MAP4 PKD1L2 DUSP8 MTMR3 TSC22D4 DLGAP4 SRSF7 RASSF5 GOLGA3 DMWD LDOC1 NIP7 CEP41 OLFM1 CCL15 MRPL3 UNC93B1 SUCNR1 COL6A1 STARD3NL CTSG RUSC1 PELP1 RRS1 COL6A2 PRKAG2 CMBL TAPBP ALG6 SHB HP1BP3 DGKG RARA ARAP2 NPTX2 PREB TINAGL1 LARP7 CRTAP RP2 POGLUT3 THAP11 CALR MSC GNA13 SIRT5 GPSM3 TNK2 NAP1L5 ROBO3 SLC2A3 CORO6 PAFAH1B3 MBD6 VOPP1 RIDA KMT5A STAT3 LAMP2 MCOLN3 EPN1 KCND2 SLC25A20 ADGRA3 NUDT9 PCDH18 NDUFAF7 CCDC191 EPHA2 RTTN SYDE1 BCL3 RAB6A PSAT1 CAMK1D DYRK1A RPL26 PLAC8 ARSA ST6GALNAC3 POMC GCA ANAPC4 LILRB5 PRKCD USP48 FAM43A SPG21 TLK1 TRNT1 SCUBE2 ETNK1 ERGIC1 CSK RGS16 YTHDC1 MTA1 CYP2E1 SOD3 YWHAB RPL10A PTMS ARCN1 CA3 TCEAL1 PDE3B TUBG1 STK36 SLC22A17 WTAP RNF24 TRIM47 ARRDC2 ARAF ZNF540 ERAL1 BCL10 LIMS2 DNAL4 SIAH1 C1S RNASE2 MTUS1 DCAF4 PKD2 PIR UROS RCE1 F3 LAMA5 METRN HNRNPR BICRA AEBP1 CCR2 RORB EXTL2 LEO1 CHMP5 PSMD14 RASSF2 NCOA7 SF3B4 AHCY GRB2 PDLIM7 APEX2 LAT2 BOLA3 SLCO4A1 PDK4 PRAM1 TNRC6A EGFLAM BPHL SPI1 PRODH PPFIBP2 ANXA1 JARID2 AP2M1 CCR1 RRBP1 YME1L1 KCTD13 SAR1B DNAAF5 TNFRSF10A CNNM3 MAFF USF2 MAZ HNRNPL R3HCC1 LEPR ZBTB16 CABIN1 ARRDC4 MED12 SYBU MGAT3 CDC42EP5 CRTAC1 OSM USP5 DNAJC14 UGP2 NMNAT3 SYNPO2 IL6 C5AR1 BRIX1 PDPK1 NOL10 SLC39A11 AAMP TUBA1C HNRNPUL1 CPT2 CPT1A SORBS3 HSPA1L ISLR DPY19L2 PEX14 NAB2 TAB1 RAP1GAP2 ELF4 CAV1 RAF1 FZD5 COPB1 FAR2 DDX19B PGGHG MYADM CD302 G6PC3 CNOT3 LGALS9 CMIP SNUPN GARRE1 DUSP5 CYB5R3 PLCB2 UGGT1 ATF6 SLC49A3 DDR2 SCNN1B UTP14A BMPR2 NIT2 SAP30 PLVAP EFHD1 TMUB2 METRNL LZTS3 TM2D2 SLC4A1AP SLC29A1 FCGR1A ENTPD3 ZMIZ1 AGPAT1 TSEN34 C1QTNF1 C1QBP CMTM8 BCAR1 CBX4 NR1D2 HEATR5B POMT1 GLB1 TIAL1 OGT INO80E DDX47 SHISA3 TNS2 SETD1A DLL1 FANCG GGA2 PPP2R5B DEGS1 AMPH SUGT1 EXOSC6 DEFB1 ST3GAL1 SAA1 GFPT1 TMEM126B TM2D3 SDCBP ALG8 BCKDHA EIF2S3 ZNF23 ERRFI1 TSPAN7 ASCC2 MATR3 CPSF1 RPL14 CKB CD320 RNF150 ATF3 IGFBP5 G0S2 PNPLA2 PIP4K2A TNNC2 STING1 ANGPTL4 SH2D3C CCDC25 RAB1B CCDC80 PITPNM1 GLYR1 QTMAN FGL2 SOX18 TENT5B PDLIM1 SERINC1 CAPN11 MARCKSL1 HOXA4 LSG1 EPB42 LCN2 CERT1 CATSPER2 AXIN1 PID1 XAB2 CTSO TMEM63A ARHGAP1 PPP2R3C NXPE3 MRPL2 SEMA5A FTO RHOJ TRIP10 JUNB ATP5MC3 RCVRN NRROS CD151 STOM IFITM3 ITGA1 POMZP3 STK17B CLEC2D GAR1 ZNF213 TMEM39B CTDSP1 TRADD PKN3 F10 AVEN BZW1 MAP2K1 MRPL37 DGCR6 ATP5F1D PLPP3 STRAP IREB2 EGFL7 ATXN2L KPNA3 SLC3A2 CD68 LRP5 HSPA1A SYVN1 RASD2 SH3BGRL3 SGCE MLLT11 YTHDF2 GNE GPR183 DUSP18 H2AC6 VAMP1 ZC3H4 KANK3 KDELR2 RAPGEF1 MGRN1 F8 ABI3BP FOXK1 GAS6 SLTM BIRC2 IRX3 DMTN PCGF2 CTTN SMG7 NFAT5 EXOC4 CCL21 TLE5 MAPK7 VAMP2 TBC1D24 CPZ DHRS12 TFIP11 STX5 TGFA MSMO1 UBE2K SGCA TP53INP1 CCNK SASH1 PPP3R1 MCTP1 EPS8 WDR74 DACT1 TMEM37 ARL2 TSPO EZR EBF2 VASN NOS3 CHODL ZNF791 USP10 PSMD1 CCDC86 FHL2 SMYD3 DLG4 POLR2C PKM YWHAE HBEGF TNFAIP6 ARID4B HSPG2 LMCD1 LARP6 AP1S1 RERG STAB1 PRKDC CIRBP MYL9 OSTM1 PCBP3 CNPY3 SELL ACOT9 ZCWPW1 CNOT9 ASAP1 ELOVL6 TBPL1 UBA52 MCUR1 GOLPH3L PLPP1 NFX1 CNOT12 GZMH PTPN23 KRCC1 RAVER2 RXRA SCOC FCGR3B CRK GPR4 CHST3 CLIC4 ELMO1 LCMT2 CDC42BPB C2CD2 SAFB2 ITM2B HADHA KIF1B SF3A2 IPO7 SLC35E1 PLEKHO2 CX3CR1 ZNF329 SLC45A3 IER5L CDS2 NCKAP1 CADM1 NOP56 FURIN ZNF502 CYGB ZCCHC9 TUBA3E NECTIN2 ZBTB46 A4GALT LFNG OMA1 PHACTR4 EIF2AK4 CHURC1 PER3 MIGA1 RPL18A RFX1 TOR1AIP1 MNDA FOXO4 PEPD MYLK BSG FBXO46 ODF2 SLC19A1 RAB27A OSBPL8 ATG2A OAF GORASP1 DGCR8 TMEM140 TXNDC5 PAICS ZNF124 LILRB1 BAG3 SAFB PFN1 ITGB4 IGFBP4 ABCC1 GREM1 SCP2 SMN1 NUAK2 WDR12 RAP1GDS1 PDE4B RALB EIF4ENIF1 CDKN1A FCN3 FAIM BRWD1 RBCK1 PTMA HSCB SHE LBR RRP15 NKG7 LILRB3 LRRC8A PSME3 PAX8 AKNA ID2 SLFN11 GET1 LAMB1 SUOX KAT6A NT5C3A BRPF3 FASTKD2 SLC35E3 PHACTR3 ABTB1 ZNF274 GSTM5 FZD8 DCUN1D5 SNCA TM4SF18 SAC3D1 P3H4 GSDMA MGAT1 SCN1B DRAP1 MAP1S SNAP23 KLF6 SF3A3 MYL6B TNFRSF25 OAT NDUFS7 GRINA ZFHX3 CREB5 MFAP3 ST3GAL6 CFH CSF1 ING4 GPIHBP1 RDH13 AHDC1 TRAPPC9 GYS1 ATP2C1 TWIST1 SBNO2 IRAK1 LENG8 LEP TRPC1 DNAJB14 ID1 CDC42 RBM42 PILRB TOP2A SEC14L1 PAK2 HINT2 EDNRB LILRA5 NBEAL2 PNN DYRK2 CSNK1D NKD2 DAAM1 RAPGEF3 LYZ ECE1 SUN2 AGAP1 FASTK KIFBP SLU7 SHISA5 UBALD1 RNF19B FBXO30 RNF213 NFE2L2 RRP1B WBP4 FOXH1 STX2 TARS1 UBE2J1 SSBP3 ZNF385A AKT1 PRKAR2A LYVE1 TADA1 ANKS1A MMP9 NLGN2 ZBTB21 H1-10 SLA PPIL1 AP2A1 TLNRD1 GNLY SLC30A7 PTTG1 C1RL ADAMTS1 YPEL1 HEMK2 EXD2 KPNA1 COMMD8 SLC38A10 RTN2 HEATR3 JOSD2 ZC3HAV1 RNPC3 RECQL POLR2A GPBAR1 SPAG9 ARL1 BCL9L LPCAT3 ZFAND6 BCL2L1 CD44 AMFR TM6SF1 MAP1LC3A GZMA PDGFB NDRG3 ITGAX PTGR3 APBB1IP KIAA0319L HEATR1 PPP6R3 CD34 NUSAP1 NFKBIZ ABHD12 WRAP73 APOL6 DPYD ATOH8 ZPR1 SPCS3 PAIP2 ORAI1 CS CNGA1 MYC EP300 TRIOBP STIM1 TMOD1 DIP2A IMPDH1 MRPL35 ACTR3 DPH2 NCKAP5L ADGRE2 MN1 LYN ZNF121 SEMA6C SYT17 STOML1 GRWD1 UBAP2L PPP2R1A RABL3 ATP13A2 SCN4A RPL31 RBM25 APLP2 MYO1C PNMA2 GSTM2 ARL6IP1 SNCG UBE2G1 KMT2C TM9SF4 SHLD2 FAM50B PPIG POLR2I SWAP70 CSRNP1 HDC NCF1 ZDHHC6 BRSK1 ZHX2 MED27 NENF SMYD4 ATM TSPAN13 EFHB NSMCE2 RPS4X FSCN1 RBPMS DFFB LAMTOR3 MTFMT KLHL29 NUAK1 IFT38 MIB2 PRORP UPK1A CRELD2 CTBS CHST15 CRLF3 F13A1 NPDC1 ABHD5 TP53I11 MAPK14 PYGO2 HIF1A HNRNPH3 ALPP ART4 STK40 FST HSP90AA1 PLS3 POLN HS3ST1 CCDC74A PPP1R3F CTSD PLAGL2 RSRC1 ST3GAL4 GEM TFG TMEM123 MSX1 PADI4 DNLZ TMEM185B BTG2 RFX5 SHKBP1 TNFSF12 PON2 SAMM50 BFAR TPST2 SRSF4 TUBGCP4 ATP1B3 HAPLN3 TMEM126A MXRA8 RAB5C PRRC2A TAPBPL TPM3 NID1 NELFB TPM4 ITPRIP CTSZ RNF144A RUSC2 HCCS RASA4 MTF1 NDST2 CALD1 MTMR14 COMMD10 HCLS1 MFAP5 SOX17 G3BP1 NT5C UBA3 DPM1 MAST3 RPRM RTL6 CDKN2C SYPL1 NNAT OSBPL5 F2R ARHGAP23 B2M GSTT2 ZNF821 SAMD1 PPP2CA ANO8 TEKT3 NMI SLC35C1 UQCC1 DUSP6 SUSD1 NR2F2 WIPF1 ARHGDIA SHANK3 BBX SERINC3 RGS2 BMAL1 ANKRA2 TANC1 ZFAND2A UCP2 DET1 PDPR SNAI2 TAOK2 TRIM2 EVI5 EBAG9 PON3 CCDC91 TMEM45A SLC35A4 ACTB MYOM1 CNTFR RNF187 ZNF503 TGM2 PTGES3 CHRDL1 PARP4 ADGRG2 ADD3 CANT1 NDUFB5 DTNBP1 HCFC1R1 ROCK1 PKHD1 DCTN1 MAPRE3 DVL1 RUNDC1 TTYH3 MAPK3 RAB4A DLC1 RNF214 DEPTOR PLEC USP53 MRPS30 DDX21 TAF6 PABPC1 FBLN2 LAPTM4B ADGRG1 ZNF223 DDB1 PRKCQ FEZ2 QKI PPP2CB MID1IP1 NEXN RPGR GNA12 CCT7 LIPA TSPAN4 NTRK2 PIP5K1C GTF2E1 PKN1 HSPA8 TPSAB1 CEMIP RPS3 CXCR4 LARP1 TDRD10 TRIM21 CITED4 TNS1 MIER2 INPP5A PTBP3 PCSK5 LRFN3 CEPT1 SLC25A24 SPARCL1 TRIM23 MED25 DOK2 SCAF11 SNF8 TTC13 SFXN1 GSTZ1 PRDM8 NAAA LSM3 SSBP1 TAF7 RB1 LHCGR WARS2 NR4A2 AFG2B HNRNPA2B1 THRSP PAMR1 LSP1 BRMS1L CDC42BPA GALNT1 VHL RUFY3 AKAP17A PTPRF OSMR LRCH3 NHERF2 CAP1 ZP3 EIF3A NTN4 SCARB1 CLDND2 PHF12 SAV1 CXCL8 NAALADL1 CTDNEP1 CLC EPHX1 ZFPM1 TMEM54 CBX6 XPC EPOR NCOR2 CPLX1 PIGN EEF1AKMT3 SMARCB1 TUBA1A EFHD2 ZNF609 DPAGT1 DPT PTPA UBAC2 MCL1 TRIB1 KIF25 EGLN1 M6PR CD37 DYRK4 KLF4 TOMM40L CD69 HTRA1 PIM1 TRAM2 TCP1 GTF3A CAVIN2 TUBB2A HSPB6 COL8A2 SIGLEC1 TCF21 PIP4K2B HPS5 CSAD GIPC1 BHLHE40 DUSP10 ITGAM RAVER1 WAS KANSL1 LZTR1 CYTH1 SRC CYP4B1 WBP2 IL1RN IMMT ANKDD1A XBP1 RAI1 ASL ELN MTCP1 EI24 SHC1 FAM13A ZFHX2 CXCL14 BAG5 SP100 SCARA3 H4C3 PFAS SLC44A1 PPFIA1 FILIP1L MED24 GRPEL1 PRMT2 MVB12B L2HGDH RPL4 EXOSC10 NUCLEOLIN ATPAF1 WDR1 TMEM156 LHFPL6 ST6GAL1 NSMF TBC1D23 PACS1 PRG2 RAB21 CEACAM1 GYG1 ADCK2 CBX5 ATXN7L3 SRGN MIDN PIGF HNRNPH1 RSPO3 ARID5B CASP8 CALM1 IVNS1ABP ZNF22 C1GALT1C1 NPC1 BRI3 TGFBI CCN2 TFE3 PLAUR ZNF696 CAMK2B SLC22A3 SLC35F2 TESK1 DPP7 PDE2A MOAP1 METTL9 RPS6KB2 RPS15A SIGMAR1 NSD1 NFE2L1 NOTCH4 STXBP2 ZNF319 ALDH1B1 LYSMD2 FHL5 PC NCALD RBBP7 BEST1 RBPJ ZMAT3 DYRK1B FGFR1 ACVRL1 TSHZ1 TRAPPC2L CLIP2 MKX CMTM6 NUCB2 GSN CLOCK WTIP ABCA2 SF3A1 ALDH6A1 TIMP2 ISOC2 ZNF423 CEP112 CD248 USP11 RBM26 ZNF143 UBAP1 TRAPPC5 VCAM1 CISD1 C1R TP53 PLPPR2 IFNAR2 CTSB SSBP4 GNA15 LTBP3 UBP1 LRP10 UBE2D4 MRPL30 ZNF565 PA2G4 BAZ1A FOXO3 ABHD17B CLEC1A RPS6KA4 AGPS SURF6 RHOB CBLL1 GSDMB VIP RHBDF2 UGT2B17 STXBP3 CD1D CSN1S1 RAC1 PSMD12 DNAJA1 PTPN1 EYA2 DSTN SPRYD3 ICA1 MAPK11 ARHGAP30 RAB43 CD3D GOLPH3 EGR1 MTPN MNT CTNNB1 RGMA HIPK2 SP2 FEZ1 KHDRBS3 RTL8C HSPA1B PAPPA CD82 KMT2E CHST7 VDAC1 MTERF3 CDC42SE1 PTPRA LCOR CCL5 ARPC3 PFN2 LMF2 CCNDBP1 CYB5R2 ANKRD36B RASGRP2 RPS25 MLKL DIXDC1 MAP2K4 PARVB CALML4 OGFOD1 KLHL28 MRGPRF SDF4 NHERF1 NOL3 GADD45A CEBPD MYL5 BACE2 TFDP1 PPP1R15A FBXO10 CYP20A1 SPTLC2 H1-0 IRAG2 FAM110D DDX17 FAM3A MRPS18A SUCLG2 CYSLTR1 SRPX FBXO11 STRN4 ATP5ME EPM2AIP1 CRTC1 TNFAIP8 ZNF266 THRA ARMCX3 TOP3B IDUA NUP188 MAP3K11 ZFAND5 USP42 ADARB1 H2BC21 FCGR2B VGLL3 MYD88 BHLHE22 SCN4B TSC22D1 SLC38A11 RAB11B TUBB1 RGS19 CES2 JUN KDM3B NCOA6 LITAF PIGK PIP4P2 ACTL6A NDUFA8 KIF3B NPR3 DYNLL1 SNX21 MARK2 LTBR SDAD1 OGA SH2B3 ERF ZC3H14 SLC35G2 RSPH3 BIRC6 APP FFAR2 CREBBP ATP1B2 PANK2 UBQLNL ZFP36 JUP IL27RA CXXC5 GNG5 PHLDA1 LRATD2 ETFB ZNF341 PNKD ATG14 NBPF14 SERPINB2 RAMP2 NOTCH3 B4GALT5 HSPD1 NAALAD2 U2AF2 HIGD2A MLF2 CCDC69 ERICH1 RRM2B SLC52A2 SLC71A2 CLPTM1 WDR91 TMUB1 CIDEB VMA12 NDUFC1 DAB2 HMGA1 NLRP12 NAMPT FSTL3 CEL AGTR1 FAM3C HSP90AB1 CD74 DNAJC24 P2RY12 LOX ZBED5 CHMP1B AKT2 ECI1 PPP2R5A PPA1 CRIP2 CSF2RA CCDC97 TAGLN2 NIBAN2 FKBP4 TNC ACTR10 GZMB SLC2A12 NUP62 KCTD9 EPB41L3 RANBP3 ZDHHC18 LDHA TPM1 IL17D PWWP2B P4HTM PPP1R18 SGK1 PLCXD3 FECH LUM CCDC106 SMARCC2 CNKSR3 TCIRG1 TMEM184B RPL21 IER5 SELENON C2CD4B ABCB6 SLC16A3 RHOA ALOX5AP APOD PPIL3 ITFG2 CIC VBP1 SMAP2 SH3BP1 NFIL3 TMEM176A UBE2H WASHC1 SGSM1 RXRB MYH9 RBMS1 SNRNP70 RPS14 FMO4 RNF13 CDC20 ALDH4A1 PSME4 ZSCAN18 PIGY CUX1 PHLDA3 POFUT2 ADSS2 LMO3 FYN AGAP3 FPR3
Column: pone.0053522.s004.xls-Female_VA_adjusted-ILMN_GENE

Genes (174): MX2 TMEM120A CXCL16 MPC1 ADAR H4C3 UBAP2L DYRK2 CRELD1 TMEM107 DEFB1 MRPS15 VASN ZFP36L2 ATPAF1 CDC42EP4 ALDOB RGS16 PIGP IFNAR2 MGAT3 HELZ2 SLC25A25 TSGA10 FBN2 EGR1 NFKBIZ ALDH6A1 ACADS DDR2 TSPAN18 CIDEC ZFYVE19 SYNJ2BP GCSH ETFRF1 EEIG1 CPXM1 VWCE ACAA2 TPPP3 FABP5 SPATA7 ATP1B1 NDUFA10 MYOF CRLF1 AEBP1 PARP9 SLC25A1 PPP1R16B OAS2 HINT2 MAP3K2 PCYOX1 PPP1R15A ANKDD1A MUC20 ITPR3 CPEB2 P2RY13 BICRA TRIM22 ERBB2 TUBB2B ITM2A SMAP2 DBT GCLM UBE2Z AACS SMG7 SYT4 ATP13A1 CXCL14 ZNF148 STAB1 ADA2 SPRY1 CDKN1A ARID1A APOE ARHGAP23 CYB5A ZFP36 RGCC SH3BP1 PLA2G4C TRIM5 MYO1D TSC22D3 DECR1 RHOBTB3 ACACA CREB5 TAF15 MTHFD1 RRAGD MAZ PRND OSCP1 MAT2A TP53I3 ECHS1 LRFN4 CRYBB2 TYRO3 DUSP1 EEF1A2 RBP4 MT1E KIF16B CFLAR CFAP20 PAPPA STAMBPL1 FOS ALDH2 SKI TLR7 NFAT5 LARP6 PID1 XYLT1 MIX23 TNFRSF11B CBX4 CIDEA CCZ1B MX1 CLASP2 BAMBI ISM1 FZD1 CHST3 TPM1 STEAP2 DDR1 BHLHE40 CD276 TAMALIN ETFB LRRC17 SPX CD96 ABI3BP PCCB RHBDF2 KBTBD11 COX6A1 ETFDH CARD8 CLYBL CCND2 TF CRTAC1 NXNL1 TMEM88 SORBS1 ACY1 CH25H BCAT1 OTUD4 NQO2 ZNF28 BCOR ZNF415 IER3 NUDT2 CHCHD10 LGALS9 MN1 MPC2 IRF7
Column: pone.0053522.s004.xls-Male_VA_adjusted-SYMBOL

Paper: PMC3538588 (part 2 of 3)
